Paper: PMC11474527
Gene lists read by software from the paper's tables and supplementary files (Rummagene). Names were converted to human gene symbols, whatever the organism studied; row order is not kept.

Column: mp3c01210_si_003.xlsx-Rabbit_CE_PM_Orbitrap-Genes
Genes (2319): ACSL3 STAT1 B4GALT5 TGM2 DYNC1LI1 COASY PRRC1 TAOK1 HDHD2 HP GNPDA1 DDX39B SLC9A6 WDR1 SNX2 TSFM ANXA8 SFXN2 STK39 LGR4 RAPGEFL1 BFSP2 GYG1 UBA2 SLC28A3 UACA HPX CORO1B PSMD4 CAPN2 STXBP6 PLEKHA8 ROCK1 CISD1 SLC38A9 GTF3C4 PSMD11 ITGB6 CLCN3 NHERF1 FAH SPTLC2 PDCD6 ILK PLD3 NUDT2 RAP2C FRMD6 MACF1 NUCLEOLIN CACNA2D1 ANKRD22 RETREG3 ADGRG1 EPM2AIP1 COPG1 SPTBN5 CNDP2 PDIA3 EHD1 LRRC41 BCO2 HIBCH RPL10L MIF AGA ST6GALNAC1 PLOD1 EEF1B2 MAST4 RPSA LAMTOR3 LAMB3 CLPB SPTBN2 S100A4 FAM162A TMX3 TIMM17B NUMA1 SLC20A1 PSMD7 SDHB GPA33 GORASP2 NEDD8 ALG11 DLST PIGR PSMD2 OXR1 PARP1 ESYT2 DEK OSBPL9 PRKAG2 CXADR HSDL2 FABP5 EMP1 CTSC PCCB ATAD1 COQ8A MIOS OPA1 PSMD14 HACL2 SNX3 NAXE LASP1 TMEM214 MARCHF5 NIPSNAP2 TM9SF4 ATIC SLC25A13 BFAR SPART NPC2 ELP3 PRDX4 MDH1 HGSNAT CCT6A NDUFAB1 UFM1 DPM1 KDSR KMO DDX6 MAP2K3 PPIA CTTN KRT3 CAPG AGPS STXBP3 SLC12A2 RPN2 TMPRSS11D LRRC49 SARS1 RPL3L DLG1 POLDIP2 FAM20B TIMM22 RER1 WDR37 HSPA4L DDB1 KRT10 GFPT1 SIL1 CSDE1 MGAT5 PDE12 RPLP2 CAD PTS API5 RAB27A MAP3K5 VARS1 ART4 GDPD2 PRP4K SLC34A2 NDUFB11 LDLR XKRX TMEM168 HKDC1 SRSF6 WLS SNRPA BTF3 VIM CRYBG1 SLC25A21 CNPY3 PSMA4 KRT1 MMAB PRPS1 CLYBL FMO2 CDK2 UBE4A PPID TCP11L1 SLC44A1 MYH10 SLC6A6 PKP4 CBR3 DYNLL2 KHDRBS1 SLC39A11 DNAJB4 GHDC TOR1A ATP5F1C HSPH1 CLCA2 ERMP1 CDH13 RAB29 GPNMB SLC27A6 PAM16 HEBP1 RCN2 HPCAL1 VAMP3 LSM3 SLC1A5 SEC61A1 DTYMK ADPRS PSMB5 XPOT SOD2 PSME1 AIFM1 SLC4A7 ATG3 PARD3 NT5C3A ATP6V1H CALCOCO2 FKBP1A ARFGAP1 EMC3 PSAP SRSF3 ABCB6 VPS4B SUCO THUMPD3 GCDH TPT1 TBL2 OS9 PTGES3 UBE2D3 PSME2 ACSS2 UVRAG MICU1 TIAL1 TUBA4A CORO1C VANGL1 DDX46 MYG1 LY6G6C BAIAP2L1 CEPT1 ACSL5 RAB1A ARHGDIB MICU2 CDH1 DAAM1 UQCC1 CCDC22 NCKAP1 PDCD4 GFM1 TOP2B PAFAH1B1 SMURF1 UBA6 MEMO1 DNM3 DPAGT1 NDUFA8 GMFB GART DYNLT1 NAPG EIF5B PPP1CB MRPL2 LPP PIK3R1 DDX3X PSMB1 SCO1 SIRT5 FARSB VDAC3 CD302 PHPT1 SERPINB11 CPPED1 SRP68 VTI1A GRAMD4 DHRS11 SHMT1 ETF1 COX5B ALDH16A1 GSPT1 NEDD4L NDUFA2 EXOC1 ATP6V0A2 NIBAN2 TIAM1 EIF3H EIF3C EEF1A1 PANX1 SLC5A6 PON3 CDC50B TIMMDC1 PPIH SLC35C1 TRAPPC1 CKM RPS3 CANX TKT NIT2 LNPEP VAC14 ADH5 SMAP1 KPNB1 SEC11A GSR ALDH1A1 UROD ITFG1 TSR2 AMFR CDC42BPB TPD52L1 ZZEF1 GTPBP10 NRDC PHLDA3 MAPK3 SEPTIN10 CTPS2 TMEM94 GALM DENND10 STK26 CAT SCRN2 BAG6 ACO2 ALCAM GBA1 CTNND1 ANO6 OSBP ABCC3 OSBPL8 ALDH4A1 ALDH6A1 ARPC3 TMEM205 MYO1C EFR3A TTR SERBP1 GNAI3 CAPN1 PGD BROX ALDH7A1 ATP1B3 HRG PDZD8 PDXDC1 ETFB STT3B RNPS1 ACLY MTX2 TBC1D10B BLMH FAABTP GOLPH3 TSN STK3 PELO GSTO1 LIPH HNRNPUL1 PDIA6 HSPD1 FAHD2A SFT2D2 PPIB PRKCQ XRCC5 PITHD1 XPNPEP1 MAPKAPK3 GAL3ST2 A2ML1 EDEM3 FAM91A1 VPS28 PPP1CA NDRG3 SACM1L ZMPSTE24 BPIFA1 DERA ACAT2 CHMP1B TAPBP IPO9 EIF3J BRAF NAGA IPO7 UGGT1 TMEM63B SH3GLB2 GOLT1B LRRC8A MESD ERO1A PTPN1 RHBDD2 WNT2 PADI3 DAD1 CRYL1 CBS S1PR5 PSMC2 PARP9 GUSB JAK1 TMEM109 CTH DPP3 KPNA3 GDI1 MGARP HYOU1 IDH3B PTK7 DCAKD SWAP70 TMED4 ELMO3 MON2 PHGDH PKM ABRACL NAP1L4 TARDBP MPZL1 CD44 RAP2B PSEN1 TSPAN31 S100A14 PSMB2 GNB4 WWOX EXOC2 ACTR1A PPP1R8 SNX12 SYTL1 NELFCD NDUFS1 SMPDL3A C1orf116 HOMER1 SERPINB5 ARSA OCIAD2 LMAN1 PAICS GNAO1 RAE1 PTPN13 CZIB STX8 SLC26A2 TJP1 KTN1 IMPDH2 SDR16C5 GALNT12 CERS2 TMEM11 RUVBL1 SFXN1 CSNK1G3 USP47 TMEM201 CYFIP1 SLK SERINC5 LYN DRG1 RDX PTP4A1 HNRNPA2B1 UTRN TBCB NDUFV2 CLDN7 HNRNPD RNPEP ELAVL1 BDH2 FZD6 FARP1 MCM10 MARS1 PPP2CB GGCX MYL12B DDX5 HSD17B4 FAM234A NEK7 MAN2A1 FGG RIN2 SNRPD2 IL1R2 SRP54 TPI1 ITGA2 PNP ALDH5A1 PRKCA DHRS13 STRBP COPS3 EIF2B1 ANTXR1 EIF3I STEAP4 GALNT13 SSR4 GIPC2 KLHL14 GSTA5 SMU1 STXBP2 ATP6V1C1 MT-ND1 ANKFY1 ABCC4 ABHD16A RAB5A RPA3 ZW10 PIGG P2RX7 HSPA2 APOA4 ACSL4 OCLN MTHFD1L CTBP2 FOCAD SCP2 CCDC25 ATP2B2 AIMP1 FUCA2 IDH3A SEPHS1 MRPS11 MTMR3 ANK2 DSP PLEKHS1 PSMD6 PLGRKT CAPZA1 VPS35L CYP4B1 MOSPD2 VPS36 FTH1 RO60 PHB2 CRYAB DCUN1D3 ANXA7 YIPF5 SLC8A1 IQGAP1 ABLIM1 HSPA4 ANKRD13A RPS6KA1 ADK TRAPPC3 PSMB4 PCYOX1 ACTB EPS15L1 MTAP EIF2S1 CLINT1 MRPL1 ZDHHC13 PPP2CA P2RX4 ADAR UEVLD ITPR2 NCBP1 YBX1 SPTBN1 CLU YWHAG MRPL15 LXN BNIP1 PCSK5 EZR DNAJA2 PTGR3 POFUT4 RPS5 SYTL4 RAB14 BNIP2 ITPKC GSTZ1 TRAPPC6B CYP20A1 GOLGB1 ALDH1A2 ODR4 CDS1 STK16 RBM4 GPAT3 NUDC MARK2 EEF1G RBBP4 DNAJB6 DUOX2 NAPA RPLP1 TAX1BP3 ANXA4 CORO2A LGALS3 TM9SF3 TMEM181 MAT2B MAP4K4 CPD TMED5 COPS4 ACBD3 AGL MFSD6 STOM SNX6 SCARB2 CLTCL1 TSG101 MAT2A AAAS TUBB6 TMEM245 HP1BP3 ARL15 FKBP4 UBQLN2 CLNS1A PGRMC1 ITGB8 MCM5 DYNC1I2 NIPSNAP1 NARS1 SSBP1 YIPF3 TGFBR2 SUPT4H1 ARHGAP27 APH1A FLNB DTX3L MAP2K4 ESRP1 SERPINC1 USP5 RBKS GC TOM1 NPTN ERGIC3 DST ARHGEF5 BCAP31 AKR7L TRIM29 DLAT KCTD12 EXTL2 ALG2 SEH1L STX7 LDAH KRT5 MRPL13 SLC26A6 ELP1 ZDHHC20 PACSIN2 ANKH SSH3 CPNE2 METAP2 DERL1 PCBD1 MCM3 STAMBP ANP32B GCAT EIF3E MGST3 CSNK1A1 PRKAR2A SLC11A2 CCDC47 SCAMP1 PGS1 ABHD6 TBC1D4 GLMP SLC9A1 RDH14 LCMT1 EXOC3 CCT4 GAN PRKACB PLD1 IL1RN DCPH1 MRPL37 SPNS1 EIF2B4 SEC22B SELENOT PCYOX1L MYOF FLOT1 PRPF19 MCM7 ILF2 YARS2 CTSA PCYT1A AK2 DYNC1LI2 YARS1 ALB DIABLO POF1B PISD LCP1 ERLIN2 PHYHIPL MRI1 AK1 CLDN1 RMND1 PIGU COPS5 GNAS TREX1 CAPN7 MOCS3 PPA1 GFM2 HDAC6 LYPLA1 TMPRSS4 HSPA9 TMED1 ATP9A MCCC1 SUN2 HUWE1 STAM CST3 SPTBN4 CAMP PPT1 CA5B STAM2 NAXD HNRNPDL PICALM OPA3 SMC3 PIP DHX15 ACOT9 MAL2 EHD4 FKBP3 H6PD SH3BGRL3 SUPT16H THBS4 TLR3 PGM1 ZC3H15 CELSR2 STK38 CRYGA VAMP4 CAND1 PRKCI EI24 CHMP2A GSK3B ACTN4 SNF8 DARS1 SNRPN IDH2 PEA15 THRAP3 CPT2 PALS1 EPHA2 ACADSB CYP27A1 SLC22A23 CD63 DNAJB14 HPRT1 RPS11 CRTAC1 THAP4 TSPAN6 SCAF11 EIF4A1 CCT2 ACO1 MAN2A2 C1QB OGDHL SPPL2A DHRS1 ELOB TRMT11 ACADS SCIN ACTN1 IMMT ITGB4 RPL18 HEXB ANXA3 EPS15 GRB2 DHRS4 TCP1 NT5DC1 YME1L1 CYRIA ADSL MCUB EIF3D SNTB2 VPS26B MRPL39 MRPL19 ZDHHC5 STIP1 NUCB1 FNDC3A ACAA2 CADM1 RHBDF1 LAMTOR2 MSRA SLMAP FAAH DNM1L PIK3C3 CRKL KMT2C SYVN1 FARP2 NOP58 HMGB1 EIF3F SEC62 SCFD2 ARPC1B HIBADH ATL3 OSBPL11 KIAA1217 APEH MVK LMO7 APMAP AARS1 ATP2B1 CTPS1 DSG1 MYO3B ACP3 OCIAD1 AKR1B10 HINT1 ACAA1 ACE RHOB SCEL PNPT1 OLA1 AFDN ASAH1 CADM3 ERAP1 CAPZA2 HEBP2 VPS41 TSLIG3B RIC8A CRYAA COMTD1 TUBB SLC38A2 ADA SUCLG2 SCARA3 PLEKHA6 USP4 MBOAT2 TMBIM1 SLC44A2 EIF2S2 UBTD1 VRK3 TMCC1 SLC30A9 GNAQ PIK3AP1 PMM2 ATP2B3 DGKA EMB ATP6V1D RAB6A CSNK1D CRYBB3 XPO7 DSC2 RASEF SLC12A6 RBM8A MSI2 HNRNPH1 GSS HOMER2 SH3GLB1 TSPAN33 FKRP APOD PITRM1 MAPRE1 RTRAF COL17A1 CAB39 DNAJA1 LAMP1 SNAP23 PEPD EPHA4 VTN PPP6R3 TBCD PAPSS1 RINT1 ETFDH CRYBG2 AP3M1 FKBP9 LLGL2 STT3A MIEN1 CNOT1 GMPPA ABHD17B MCU FAM3C EIF4E FMO5 H1-4 IDE OXCT1 APPL1 VWA8 EIF3K EIF4G2 ABHD5 FDPS DHX29 TOMM70 CSE1L CCT8 PLAA PEBP1 COL12A1 FXR1 SF3A1 EFCAB14 SEC23IP RHEB CTNNA1 PGGT1B CAMK2G ARL6IP5 ACACA PPP2R5A RARS1 LLGL1 ABCB7 STOML2 IPO5 ACP2 GOLM1 YWHAH RTN4 COBLL1 RPL13A PAK2 FAM241A RBM3 ERBB2 TSPAN1 CYB5R2 MYO19 BZW2 COPA SF3B3 NME1 TLR2 RALB NUBPL PEX14 FRK S100A6 AK4 LACTB FCSK FXR2 TUBA3E ANXA6 MCTP2 U2SURP PPP2R5E EMC2 RPN1 MAN1A2 SPRYD4 PTRH2 TMEM106B INPP5F CLDN4 VMP1 SNRPD1 MYO9B HOOK3 ATP6V1E1 CTNNBL1 ARL8A NOX1 KRT12 EIF3B SPTAN1 FOXRED1 VCP NUP155 HARS2 CSTB PSMD12 ACIN1 EIF3L CLPTM1 NBAS BORCS5 SAYSD1 ICMT STRN3 HMGCS1 RUFY1 MAOB MPP7 RPS3A RNF167 MACC1 ABHD14B MT-ATP8 ATP13A2 ADGRF4 MRPS25 TMC7 EPHB4 ERP44 SEC13 MAP3K20 DOCK8 SLC2A1 COPG2 PEX3 SEC23A CRYBB2 SNRNP70 WASF2 GJA1 WWP2 OAT ITPR3 DNAJC10 ECI1 YWHAQ GNMT EMC1 ATL1 DNAJC13 PCBP1 NHLRC2 CRYGD TEX264 ACP5 NDUFA12 SLC25A15 HMOX2 ATP2C1 BLVRA APEX1 DCTN2 UQCRQ EIF4G1 ECHDC1 PDP1 TRIM28 PRPF8 CYP4F22 SDF2 PRKAA1 SPG7 TNIK EIF2B3 CAV2 VCL TXNDC16 NCSTN CRELD1 POGLUT1 MARCKS GBF1 PRKAR1A EHHADH VTA1 COPS2 RCC2 GPR107 GORASP1 HERC4 SOD1 CUL2 SLC25A3 RAB11A IMPA1 TNPO1 RPS12 DLG3 EIF6 PFAS ABI1 GAPDH LYPD3 UBR4 AHCYL1 HADH NSDHL GBE1 EPB41L1 DAG1 METAP1 ALPL GPX8 ISOC1 TGM1 CEP250 TRAPPC9 HSPE1 HNRNPH3 EPHX1 CYP27C1 TRIM16 CLPX NMT1 OGN PAX6 ATP6V0C ATP11B ENDOD1 SDC1 KCNK10 NUBP1 LRATD1 STAU1 GPAA1 CFL2 RTCA WARS1 TUBG1 ZDHHC18 BAK1 CRYBA2 DIPK2A TOP1 MTCH1 MT-CO1 LSG1 MCM4 MAPK1 SMS PCBP2 ARPC2 RASSF5 CKAP4 CBR4 SRC LNPK VSIG10 MTA2 FECH NAA50 POMGNT1 ATP6AP2 ACOT8 VPS13D PDCD10 PITPNA GOT1 ADGRF1 GALNT2 IRF6 KARS1 RAB25 LRRC8C ITCH TMED10 SLC25A11 CD109 PSMB3 XPO1 SCAMP3 TFRC LYPLAL1 CGN GDPD1 TMEM87B DDX1 EMC7 GOLIM4 NRBP1 TMX4 ADSS2 NAGLU CDCP1 SDF2L1 FBL TXNRD1 PCK2 MRPL16 SF3B2 SLC12A4 TKFC ARF5 SNX1 GLS RANGAP1 HADHA PPL PIGN MPDU1 CYP51A1 LRBA LAD1 PSMD1 ENO3 PI4KA WNT3 EIF4H GSTM2 WDR20 POR ACADVL NQO1 HTATIP2 LDHA MSMO1 PIP5K1A USP7 RNMT NT5E PCOLCE CNOT12 LSR GAK MYL6 ENTPD3 NECTIN1 ASNS MSH2 PON1 UBE2V1 H1-1 SEPTIN2 SDK2 ATP5F1E DOCK1 CMPK1 PDIA5 NDUFA6 CALR SPINT1 YWHAZ TRIM26 PTER DDOST TBC1D15 PAFAH1B3 CALU LCN2 MMS19 RHBDF2 RRAGC PYGL AP3B1 IARS2 CNPY4 C6orf132 HDLBP USP14 PGM2 UCHL5 HACD3 DHODH EEF1D NPLOC4 FAM120A MVP ADPGK NAGK RPLP0 PSMA1 CPNE8 PSAT1 GNE VANGL2 OGA BPNT1 VAMP8 PSMD3 FGA AP1B1 VAPB APOE NIPSNAP3A STK24 GSN OGDH ADGRL2 GNA13 ICAM1 GALNT7 NHLRC3 HNRNPU KIF3B KIF5B ADD3 BST1 ITPA PPM1A PPOX BAG3 DNASE2 SKIC8 NFXL1 KRT2 OSBPL3 CDC5L EIF5A CD99L2 TOM1L2 ANGPTL7 PDLIM1 GLRX5 A2M NECTIN2 RAB3GAP2 GK2 SGMS1 PGAP3 LMBRD1 ACTN3 SLC39A7 MYO6 RAB3GAP1 CCDC198 CAPNS1 ETFA ADAM17 LMNA NCCRP1 CYCS GLB1 TMTC3 SELENBP1 RMDN3 GPI NSFL1C PNPLA6 SLC4A5 BCL2L13 CTSZ CDK1 TYRO3 HIPK1 SOWAHC HTRA2 YIPF6 EPB41L5 NDUFB3 TPD52 LANCL2 GOT2 RP2 TOMM20 ATP5F1B IQGAP2 TXNDC5 NPEPPS HNRNPL LIN7C EIF3A EPCAM NCK1 AKR1A1 CUL1 PRMT1 MTX1 HK1 ST3GAL4 MFN2 PCDH1 GNS NNT BABAM2 FUNDC2 GRSF1 PDHB UFL1 SON DHTKD1 RPS6KA3 HARS1 ZNF207 SFPQ AGK DCN ATP6V0D1 TLN1 EPHB2 DPY19L1 B3GAT3 MYLK2 FLII PSMD5 PPP2R1A FGB ERP29 RTCB ASAP2 CES2 CDC50A PPA2 PLSCR3 AP1G1 ATP6V0A1 DHX30 TGFBR1 MRPL22 PFKM NLN LARS1 ARF3 LAP3 PLXDC2 DDX21 RUVBL2 ITGB1 ITGA3 DDRGK1 NDUFS3 P3H4 EMC4 FLOT2 DIP2C LAMP2 P4HA2 CLPTM1L RFC4 RBM39 AIMP2 FDFT1 FKBP15 GALNT6 HFE LRRC1 CHL1 PRCP CCT7 RASA1 PITPNB TIPRL PPP2R5C RFC2 DHRS7B KERA COX4I1 TSPAN14 PTPRF RABGGTA JUP GCLC IGF2R ARL6IP1 PPIF TSPAN15 PON2 TXNDC12 KPNA1 TMEM87A ITGB5 PTPN11 AP2A1 RAB27B ECPAS KYAT3 GNG12 TARS2 LGALS8 WNT5A GJB3 GNA14 MYO1E SMCHD1 F11R RELL1 CASP6 ERBB3 MACROH2A1 ARHGEF37 NPEPL1 HDAC1 UBLCP1 SAR1B ATP8B1 LRRC40 SEC23B PSMC3 TCF25 PCMT1 GPX1 CTSV RNF170 GMPS PLXNB1 SAR1A FMR1 AQP3 SEC24A RAB8B NCK2 STARD10 SLC9C1 UBE2Z ELOA GNB1 HTT STX18 TWF1 RAB3D ILF3 RPA1 NAA15 SNX4 NANS CAPRIN1 MYO18A SAAL1 CDK5 PDIA4 ABCB5 AUP1 TEP1 NGFR PLP2 SLC35B2 LSS SLC8A3 LPCAT3 GPX2 STIM1 USO1 USP9X ERLIN1 RPL21 RRAS2 DNPEP ST6GALNAC6 IL1RAP PTPA LRP1B UFC1 AFG3L2 ARVCF CRYBA4 RRP1B RPL14 LRRC8D ATL2 SLC7A1 PLD2 UQCRC1 GOLM2 ACOX1 ATOX1 ARPC5L PROM1 MPP1 PPAT ABR NAE1 AQP2 PSMB6 VKORC1 NDUFAF1 GSTM3 CDK5RAP3 M6PR CYB5R1 TECPR1 PKP1 UBXN4 QARS1 SH3GL2 SHTN1 MGST1 NDRG1 PPIC CS MT-ND2 LUM CKB CSNK2A2 MTCH2 CUL5 TMEM126A PYGM SCPEP1 GALK1 SMPD1 SEC24B LAMTOR1 HSPA1L AADAT TM9SF2 PIGS AKR1B1 SRSF4 RAB2A STEAP2 ANXA1 SLC16A1 SAE1 GDA SAMM50 BLTP2 NCEH1 ITGAV AGO2 MYO5A KRT77 RAB10 ACTA2 RAB22A PPME1 CRYBB1 PRSS27 RANBP1 CAB39L NDUFA9 SERINC1 ADRB2 THYN1 CDH3 PROCR NDUFS2 TUBB2B SLC3A2 VPS13C GLRX3 SPRYD3 MOXD1 ENPP4 PABPC5 PCM1 CAMK2D GMDS BCS1L RABIF HNRNPR SETD7 SERINC3 INSR SLC6A14 PTPRA VDAC1 MUC15 CCAR2 ACVR2A AP2M1 TMEM192 ECSIT CYB5A VPS51 ATP2A2 SRP14 SEL1L FUCA1 GCN1 PDK3 PPP5C JCHAIN GLUL G3BP2 CAPN5 NIT1 FMO4 HACD2 SUPV3L1 NF2 SPTLC3 PLCD3 BCKDHB RPL18A CAV1 PDLIM5 NSF SSR1 ITGA6 SLC12A9 PDHA1 PLEKHA1 NAPEPLD LDHB RDH10 SH3BGRL GDE1 CCDC71 ZNF326 TUBGCP2 MIPEP PDHX HDGF SLC25A24 H2AZ2 TF PABPN1 LAMTOR4 IST1 LMNB1 UBE2K NAP1L1 HSPB1 THY1 RPL5 TGFBI SFXN3 ATP1B1 TARS1 IVD AK3 EPHB3 ALDH18A1 CLIC1 APOOL NUMB SLC30A7 MAP2K6 MST1R POMGNT2 CBR1 SEC31A PSMD8 SUCLG1 SERPINB10 ARPC4 DCBLD1 VTCN1 ALDOA EXOC6B LTBR HSD17B8 XRCC6 VDAC2 CCT3 PI4K2B ESPL1 YIPF1 HSD17B10 RABAC1 BPHL EIF3M ARFIP1 COMT KRT16 A1BG MGAT1 CHAT ABCD3 SORL1 PDPR SORT1 GMPPB FERMT1 PARK7 SNTA1 PPP2R1B ARHGAP5 FAR1 SF1 ST14 P3H1 ADGRG2 HSPA5 PSMA5 MTHFD1 RAB12 PSMA3 DIP2A VCPIP1 ATP1A1 MYBBP1A AKT3 HYAL2 FUS S100A11 GNAI2 ARMC8 TACSTD2 PABPC4 IPO4 MAP2K1 ORMDL2 ATP6V1B2 PIP4K2C TMX1 SRPRA ARHGAP1 GRHPR SUPT5H XDH ADAM10 PTGFRN MRPS22 ARF6 MEGF9 TST MRPS35 MRPL45 PLBD1 PKHD1 SRP72 ELMOD2 TESC OSMR PTPN23 STRAP UGDH LBR CSRP1 NRAS ATP6V1F PPIL1 CDC16 WDR77 EPB41L4A COPB1 QDPR HSP90B1 RHOG EPDR1 PHYHIP GLG1 SF3A3 P3H2 ATG7 BTAF1 MLEC IGF1R SRSF9 DLG2 SMPD2 DAP3 TFG MTMR10 HSP90AB1 AP1M2 PREB SLC25A4 RTN3 SEC63 MTPN PPP2R2A TXN2 DIP2B GNB2 IDH1 C4orf33 SNAPIN RPA2 AGPAT1 SCARB1 ECHS1 EXTL3 PCNA FBXL20 ACBD5 ACTBL2 CPNE1 UBA1 ATP1A2 PKN2 MT-CO2 HNRNPC EPHA1 HNRNPK SIGMAR1 S100A12 ALDH3A2 MRPS5 SPTLC1 ALAD IARS1 MCM2 TXN NDUFB9 DDB2 FRMD8 ACTL6A CEMIP2 MBLAC2 AIDA NDUFS4 PIGQ FUBP3 RSL1D1 DHCR24 LRRC59 GTF2I MRPL24 CYB5B DNAJC3 MDH2 CRTAP PAFAH1B2 THOC2 HGD LRCH4 PTBP3 SDCBP TXNL1 RRBP1 LTAP1 RAB5B FAF2 PSPH RHOA MRPL38 MYH11 CC2D1B LRPPRC SELENOF WDR48 PLCG2 SSRP1 TRNT1 GOLGA7 GARS1 MRPL46 SLC25A12 CSNK1G1 SLC4A1 SLC25A1 SRSF10 ITM2B SLC1A3 HNRNPAB RAB24 SLC29A1 G6PD CTSB PGRMC2 LMF2 TREH DENND4C ALG12 LMAN2 TMEM33 PPP2R5D PFDN2 CUL3 TPR TUBB4A SOD3 H3-3A SPARC VPS13A NPM1 MYH9 EML6 PSMA8 NECAP2 RBBP9 EFL1 RPS28 RSPRY1 ADD1 EGFR HSD17B12 UFD1 CNKSR1 YWHAB MYO1B PAK4 NDRG2 FETUB EPRS1 HK2 MFN1 BCAT2 ACAT1 HSDL1 DOCK9 HSP90AA1 EFEMP1 BTF3L4 SH2D1A AP2B1 TIMM44 GOLGA5 MGRN1 SLC27A4 NSUN2 PTDSS1 AASS CPNE3 TIMM50 PSMB7 MFSD1 MLST8 VPS26A HSPA8 MMUT ALG5 PREP PRKCE PSMA6 DPYSL2 ABCC1 TAGLN2 FITM2 AACS LSM8 BDH1 ESYT1 PSMC6 STAT3 LCLAT1 PEF1 TOLLIP OSBPL2 PPP3CA CTNNB1 PGM3 RHBDL2 POLR2C REEP3 P4HA1 SLC7A5 GLT8D1 F3 SERPINB2 PLOD2 PRPF31 KRAS SUCLA2 S100A9 FASN COPS6 GIT1 LTA4H VTI1B SNRNP200 ERLEC1 PLS3 ST3GAL2 UFSP2 ANXA5 BPNT2 SLC25A20 NOP56 ISCA2 VPS16 FBXO6 ACAD9 IL17RA MINK1 CD59 CRYBA1 TPCN1 SND1 POLR2B AFG2A DUOXA2 PGAM2 SKIC3 PROM2 PLEKHA5 ACADM ACSF2 TSLIG3A CYP2S1 PLXNA1 UBA3 TRAM1 RARS2 TMT1A PYGB CASK PCCA SERPINA1 ZNF746 ANXA11 STIM2 ABHD12 ERBIN SC5D GPD2 BAX SCFD1 TMEM131 TOMM40 DNAJC11 CNIH4 SBDS CMAS CSNK2A1 ATP6V1A SQLE S100A13 MRPS9 VPS18 CRYZ VPS29 PGAM5 DHX9 UBE2N FYCO1 PURA MPZL2 YIPF4 MNDA BSG EPB41L3 BUB3 FAM3D PTPN2 VPS25 ARB2A COPB2 CSNK2B CLTA ABTB3 EFTUD2 UCHL3 SPRYD7 RAB21 CLTC MRPL11 TRMT10C RAB15 DPY19L3 UCHL1 MTOR TUFM LGALS1 ME1 KIF21A TMBIM6 NUP93 LIG3 ELOC NASP MT-ND4 DPYSL3 ALDOC SSR3 P4HB SHMT2 MGAT2 SPINT2 PPP1CC TPP1 APOA1 TPP2 CERS6 CLSTN1 LANCL1 RHOT1 MRPL3 CHMP4A FAM169A RAC1 SRPRB COLEC12 HCCS CLCC1 JAGN1 TMED3 LRRC8E DSC3 SACK1A DIS3 HECTD3 APLP2 IDH3G EOGT YIF1B PATJ SLC30A1 PACSIN3 MALT1 BKGD CDS2 CSAD FAM3A STXBP1 SNRPD3 DDX17 CAP2 ATP11A RDH13 AHSG VPS35 RABGAP1 DUOX1 RPL12 NLRX1 HM13 MCCC2 SYNCRIP CYB5R3 VSNL1 TMEM41A ATP10D EPS8 NECTIN4 RAB7A TMPO CARMIL1 ME2 TNPO2 DNM2 IGSF3 DCAF8 CCT5 AGR2 CERS3 LYZ HPN IL20RA GALNT3

Column: mp3c01210_si_004.xlsx-Influx-Proteins
Genes (135): SLC25A16 SLC39A14 SLC36A1 SLC2A8 SLC12A2 SLC44A2 SLC25A19 SLC41A3 SLC30A1 SLC25A4 SLC6A20 SLC1A5 SLC35E1 SLC6A19 SLC8A3 SLC45A4 SLC25A6 SLC27A3 SLC25A21 SLC24A1 SLC7A5 SLC25A36 SLC27A6 SLC25A51 SLC6A8 SLC25A13 SLC25A26 SLC38A2 SLC25A42 SLC2A13 SLC25A28 SLC12A6 SLC27A1 SLC6A14 SLC9A9 SLC25A40 SLC25A15 SLC7A4 SLC1A6 SLC4A5 SLC6A15 SLC25A24 SLC35B1 SLC37A4 SLC25A10 NHERF1 SLC16A1 SLC1A2 SLC4A1AP SLCO2A1 SLC4A10 SLC25A29 SLC39A11 SLC17A5 SLC39A6 SLC16A12 SLC30A9 SLC5A6 SLC25A20 SLC6A9 SLC9A1 SLC25A12 SLC25A17 SLC8A1 SLC67A1 SLC38A10 SLC6A6 SLC45A2 SLC25A27 SLC25A22 SLC35A3 SLC23A2 SLC25A11 SLC16A6 SLC25A3 SLC26A6 SLC1A3 SLC25A35 SLC25A23 SLC26A7 SLC35H1 SLC12A9 SLC25A37 SLC15A4 SLC31A2 SLC5A3 SLC27A4 SLC22A5 SLC26A2 ATP1A1 SLC25A25 SLC29A3 SLC30A7 SLC50A1 SLC37A3 SLC20A2 SLC2A3 SLC20A1 SLC28A3 SLC25A5 SLC7A11 SLC9A8 SLC44A1 SLC11A2 SLC26A11 SLC31A1 SLC10A3 SLC39A7 SLC12A4 SLC4A7 SLC22A23 SLC4A4 SLC52A3 SLC4A1 SLC7A1 SLC38A3 SLC38A7 SLC25A44 MIP SLC34A2 SLC13A3 SLC38A9 SLC43A3 SLC33A1 SLC3A2 SLC12A7 SLC9A6 SLC2A1 SLC25A32 SLC66A3 SLC35B2 SLC25A33 SLC6A4 SLC4A8 SLC25A1

Column: mp3c01210_si_004.xlsx-Efflux-Proteins
Genes (25): ABCB6 ABCC4 ABCD2 ABCE1 ABCA3 ABCF1 ABCA6 ABCB10 ABCF2 ABCA5 ABCB8 ABCC5 ABCB7 ABCA4 ABCC3 ABCF3 ABCD3 ABCB1 ABCD1 ABCD4 ABCB9 ABCC1 ABCC10 ABCA1 ABCA9

Column: mp3c01210_si_004.xlsx-Receptors-Proteins
Genes (9): CLDN23 CLDN1 INSR OCLN CLDND1 F11R CLDN4 CLDN8 CLDN7

Column: mp3c01210_si_004.xlsx-Enzymes-Proteins
Genes (21): NAA15 CA12 NAA50 CA13 NAT14 NAAA GSTM3 CA2 GSTO1 UGT1A6 CA1 GSTA5 NAA10 CA5B NAT1 NAA20 GSTM2 NAA25 GSTA4 GSTK1 CA3
